Gene lists read by software from the paper's tables and supplementary files (Rummagene). Names were converted to human gene symbols, whatever the organism studied; row order is not kept.

Genes (6): TRIM31, HAVCR1, MKI67, HR, SERPINE1, MYB
Column: tcr-14-01-33.nxml-Table_6-Characteristics

Genes (5): MKI67, MYB, TRIM31, HAVCR1, SERPINE1
Column: tcr-14-01-33.nxml-Table_7-Primer

Paper: PMC11833391
